Paper: PMC548691
Gene lists read by software from the paper's tables and supplementary files (Rummagene). Names were converted to human gene symbols, whatever the organism studied; row order is not kept.

Column: 1471-2164-6-12-S1.xls-Feuil1-Gene_name
Caption: Additional File 1Description of the markers. The GCTXXXX markers were developed using the Iccare web server. The EXTXXXX markers were chosen from published information  Click here for file
Genes (193): ABCA1 ACVR2B ADAMTS9 ADCYAP1 ADSS2 AGAP3 AGO2 AGTPBP1 ALDH1A1 ALDH5A1 ANGPT1 ANGPT2 APBA1 AQP4 ARHGEF3 ASAP1 ASH2L ASPH ATP9B B4GALT6 BAK1 BBX BCL2 BMP6 BOC BPHL CA2 CACNA1D CALB1 CAP2 CCN4 CCNE2 CDH19 CDH2 CEBPD CELF4 CHRNA6 CLN8 COG2 COL8A1 COPS5 CPNE3 CPSF1 CPSF4 CRH CSPG5 CYP7B1 DECR1 DPYS DUSP4 E2F3 E2F5 EBAG9 EGR3 EIF3E EXT1 EYA1 F13A1 FBXL2 FH FMN2 FNTA FOXC1 FZD6 GABBR2 GAD2 GATA6 GDAP1 GEM GLB1 GMPR GNAL GRM4 H4C6 HAS2 IL1B IMPA1 INVS ITGA8 ITGA9 KALRN KCNQ3 KCNS2 KCNV1 KIF13A KIF5B KLF10 KPNA1 KREMEN1 LGALS8 LIMK2 LYN LYPLA1 MAK MALT1 MAPRE2 MATN2 MCM4 MMP16 MOS MRC1 MRS2 MYC MYL12A NCALD NCOA2 NEFH NETO1 NOL4 NPY NQO2 NR4A3 NRSN1 NUP205 OGN OPRK1 OSBPL1A OXR1 PARD6G PAXIP1 PCSK5 PDE7A PDGFRL PENK PEX2 PI15 PKIA PLXNA1 POLB POR POU1F1 PRKDC PRL PRTFDC1 PTCH1 PTPN2 PTPRM RAB2A RAD21 RAD23B RARB RAX RBMS3 RGS20 RIOK3 RIPK2 RIPOR2 RIT2 RNF138 RNF20 ROBO2 ROCK1 RPP14 RPP40 RYR2 SACM1L SDC2 SDCBP SHH SKAP2 SLC5A1 SLCO2A1 SMAD4 SMC2 SNAI2 SNTG1 SOCS6 SPAG6 SS18 ST7 ST8SIA5 STAU2 STMN2 STMN4 TACC1 TBC1D10A TEAD3 TFEB TGFBR1 THRB TMEFF1 TOP1MT TRHR TRPS1 TSNAX UQCRB VAPA VIM VPS28 WAC YES1 ZBTB11 ZBTB14
